Paper: PMC6365588
Gene lists read by software from the paper's tables and supplementary files (Rummagene). Names were converted to human gene symbols, whatever the organism studied; row order is not kept.

Column: 41598_2018_37977_MOESM2_ESM.xlsx-Sheet1-Stem_cell_associated_mRNAs; 41598_2018_37977_MOESM3_ESM.xlsx-T-Test_upregulated_stem_cell-pFAK_HIGH-LOW_--
Caption: Supplementary Dataset 1
Genes (526): UBE2T ZNF300 SMS PLD5 CEP55 NF2 KIF18A FEN1 HJURP ZFP82 ADORA2B STK4 FANCI EXO1 PDAP1 CFAP251 ADAMTS1 CENPK CRIM1 GOLM1 CENPH POLQ SMURF2 SKP2 ZNF365 PDGFA ZNF22 ADARB1 CEP290 CDK2 BCCIP PLLP NUDCD1 CTH MACC1 COTL1 SLC43A3 SAE1 CORO1A ASNS HSP90B1 CD86 CDKN3 SPC24 PON3 DLGAP5 PRPS1 TDRKH SLC7A11 MYBL2 HSPA5 MTHFD2 ARHGAP29 ALCAM PRR5L CCNB1 SSRP1 CDCA7L VRK1 TAF4B BUB1 HMMR NRG1 KIF15 PARVB SH2D5 STIL MNS1 SDF2L1 C18orf54 COL22A1 PLSCR1 BRIP1 NBEAL1 UAP1 DUSP5 DIAPH3 ZDHHC2 DOCK5 BLM INPP4B LEF1 NAGS UPP1 ARHGAP18 TTK IPO4 HES6 KIAA0040 AMIGO2 SHCBP1 CCN2 MYEF2 BUB1B DEPDC1B FGD6 ANO4 CTNNAL1 RUNX3 SLC16A2 KIF20A ASPM ARHGAP19 SLC20A1 KCTD14 IFNK SUV39H1 NDC80 FAR2 RNASEH2A CDR2 NAA15 APOBEC3B CCNB2 IL1A HYI CHEK1 CCNO UBE2C ARL4C KIF14 RFC4 PUS1 ISG15 PSAT1 LYPD6 CEP120 ABCG2 MYBL1 RAD51AP1 FAM167A CDC25C MVD DTL CENPM CDC20 TROAP FANCM PKMYT1 GJC1 HERPUD1 NCAPG HPCAL1 USP1 TRIB3 SPC25 RFC5 TNS4 PDP1 SRM SLC22A5 CIP2A SAMHD1 COL11A1 NPM3 SNCA E2F7 RTTN CENPI ECHDC3 NT5E CHPT1 CLMB C5orf34 CENPL SACK1D NEK2 EMB CDCA3 PRSS21 MICB EBNA1BP2 FBXO5 NQO1 SNAP23 ADRB2 AREG KRT75 SMC2 GPX1 RAB5C SKA3 TACC3 PPP1R14A KRT18 CDC6 MX2 ST3GAL5 MCM8 MT1E KCNS3 FBN2 TYRP1 ADAMTS6 PTGER4 CRIP1 HERC5 CKAP2L UTP20 MND1 AKAP12 PCSK1N MEST IGFBP7 TFB1M ANLN HSF2BP SCARB1 TPX2 MSLN CCN1 BSG BCHE IQGAP3 SSR3 GSDME BCAT2 JPH1 ARHGAP11A CELF2 BCAR3 SNRNP25 ZFP42 CDK2AP2 HDAC9 CPAP KDM6A FAM169A KRT24 CCNA2 ZNF165 LY6K PRR15 TAF1A MCOLN3 NEK1 NT5DC3 MIA FJX1 COL9A2 ATAD2 GTSE1 STMN3 CHURC1 DHTKD1 MYH11 CEP152 GINS1 NPHP1 RAD54B BCAT1 OIP5 TYR DKK1 CKS1B SLC38A5 CENPA EDN1 PHACTR1 BEX1 TIPIN NOS1 HOXC6 THEM4 AP1S3 MASTL HSPD1 PCYT2 B4GALT6 NARS2 GTF2H2 ODC1 DBF4 MLANA INSIG1 NBPF10 FRMD5 GPSM2 AURKB POU2F2 COL4A2 VOPP1 NUF2 TAF5 CDC7 NUDT1 PKIB KHDRBS3 AURKA CHML PEG10 LAMC2 SLC29A1 ZWILCH STK16 MCM7 PHACTR3 INHBA ESCO2 WDR54 SLC7A5 LYAR CCDC18 TSC22D3 HMGA2 CENPE RAD51 PIF1 ANKRD36B TGFBR2 CDC25A TFCP2L1 SLC4A5 AFG2A LIAT1 GOLIM4 NEXN MAD2L1 TRIP13 FN1 DUSP4 SNX10 BOLA3 SLC7A8 RAD51C KIF23 GALNT14 TXNRD1 EP400 ST6GALNAC5 SKA1 PDCD2L DUS3L DCBLD2 LIPE SCHIP1 S100B PKP2 ARTN NEURL1B TYMS PPM1K FANCG GCLC GLUL KRT7 PDIA4 MCM10 OAS3 TSPAN1 MELK TMSB15B LRP8 NCAPH ASF1B FOLR3 OCA2 PPTC7 ITGB3BP AP2B1 BAX SFRP1 TK1 KRT8 CAV1 AJAP1 EAF2 CYTH3 ETS1 CDCA5 TCF19 HS3ST2 FHOD3 PDIA3 NACAD NEDD4L DEPDC7 F3 GAD1 ANTKMT KIF22 LPIN1 SKA2 EPCAM ST6GAL1 THBS1 MKI67 TMEM139 CMTM7 SMC4 CDH4 ANO1 IRX1 USP18 RUVBL1 TGFB2 SOAT1 PALM2AKAP2 DUS4L SEMA3C FST MFAP5 G0S2 ITM2A FSTL3 NCAPG2 HAUS4 HOXB7 SLC3A2 PLK1 TMEM97 NEIL3 SAAL1 FIRRM BRCA2 ZBED2 CENPF KIF2C CHRNB1 SEL1L3 CDK1 LAPTM4B RCBTB1 RFC3 NUAK1 CENPV DKK3 LPCAT2 HIBADH ACP6 LFNG PBK NOG PHF19 FKBP5 PTPRK GAS6 PNPT1 PLEC TSPAN4 WNT7A NUSAP1 HMGB3 PLP1 CDK6 HLA-DQB1 CDCA8 BIRC5 FOXM1 MECOM TRIM59 SLC25A33 ACSL4 L1TD1 HMGA1 PPP2R3B GEN1 NETO2 PRKAG2 MPHOSPH9 PYGB PRC1 RTN4R DHX33 BAMBI COL12A1 SLC8A1 ERCC6L KRT34 NUDT11 HMGCS1 C4orf46 PDE1C KIF11 CYP2S1 DEPDC1 PRIM1 DCT IFI44L TFAP2B IFIT3 PLK4 OAT NCEH1 L1CAM CDKN2A DNAJC6 ZNF280B FLVCR1 RAP1GAP2 TMEM200A SNX8 METRN LAMA3 KIT PAX3 MCM5 DLK2 AASS ACAT2 LAMB3 EDNRB PTCH1 GAS2L3 PPP1R15A ZFP57 TPST1 CDT1 CENPN IFRD2 GMPR NEDD9 FOSL1 PRPS2 PHLDB2 MITF FHL1 CDCA2 TUBGCP3 SLC35F3 FBXO16 PTHLH KIF4A BCL2L12 UBE2S TOP2A

Column: 41598_2018_37977_MOESM2_ESM.xlsx-Sheet1-Differentiation_associated_mRNAs
Caption: Supplementary Dataset 1
Genes (221): CITED2 LYPD5 ASAP3 HPGD ERP27 ARL5A GJB6 KRT1 CEBPA BBOX1 LCE2B KRT9 MUC15 ELOVL7 ACSBG1 MAL ARSF CXCR2 CARD18 ABLIM1 FLG2 ASPRV1 HSPB8 TENT5B ACER1 CXADR EML6 DEFB1 GGCT NDRG2 LY6G6C FLG HSD17B2 ANKRD35 KLF4 ELOVL4 ADAP2 GAS7 DAPL1 DMKN CALB2 AKR1B10 IL33 ALOXE3 GBP2 AMDHD1 CDSN MFAP3L GGT6 AQP9 HOPX GDA KCNK7 KCND3 GPR15LG DUOX1 MPZL3 CRISP3 EGR3 IMPA2 BSPRY KCTD4 COXFA4L2 IL38 CYP2C18 LNX1 ADSS1 EPHX2 GATM LCE1B H2BC21 IL20RA CALML5 GPR68 MAL2 METRNL GPR137B GBP6 LTB4R GPX3 CRNN KLK7 HAL KRT80 EGLN3 CLDN1 ALDH3B2 IGFL2 CLEC7A AVPI1 KLK13 EPHA4 MUCL1 CST6 AADAC CA9 DSC1 ARRDC4 LYNX1 CAPNS2 DLX3 GRAMD1C ARLN HS3ST6 CAMK1D ACP5 CPM CYB5A EEF1A2 ENDOU A2M ARRDC3 CYP4B1 MXD1 LCE1E DEGS2 CKB LRATD1 GPR37 KRT10 CYP4F22 GRHL3 DGAT2 IL22RA1 CLEC2B GDPD3 ANKRD29 NANOS1 GRHL1 CSRP2 MAP3K8 EPHB6 ABCG1 CA2 NDRG4 INA KRT23 KLK6 AZGP1 FETUB IRX3 DUOXA1 GPR157 CDHR1 CRABP2 ANXA9 KRT2 H2BC5 GNAL HMOX1 EPHX3 LCE3D CD36 FAM3D DSG1 DBP H2AC6 HIBCH EPS8L1 CD55 ABCA12 C5orf46 ATP12A ADAMTSL4 CDKN2B FGF11 EPPK1 ITGAM KRT77 LRRC8B CRCT1 KRT78 ALOX12B ATP10B ABHD12B ANKRD22 BNIPL CEACAM5 MAF EVPL CFD DLK1 MAP2 DLX5 HLF ATP2C2 MAML3 GSTA4 MPP7 EEIG1 CNFN KIAA0513 CASP14 COXFA4L3 FRY CREG1 EFNA3 ALDH5A1 DHRS9 MXI1 ELMOD1 PGCKA1 FMO2 ARG1 ATP13A4 KLHDC8B FOS ALDH2 IDH2 HDHD3 ATP6V1C2 CYP3A5 AADACL2 ELF5 CALML3 KLK12 NEBL BLNK BCO2 GPT2 MAFB
